Source: Rummagene, which extracts columns of genes from supplementary tables. Genes are given as human symbols even where the study used another organism, and not in the table's order.

Genes (12): PRL, GABRA6, OXTR, ARNT2, CALCRL, GNRHR, OXT, EN2, TCF20, PRLR, VEGFA, AVPR1B
Column: 10802_2018_432_MOESM1_ESM.docx-0-Gene
Caption: A total of **1**  (DOCX 443 kb)

Paper: PMC6599763
